Paper: PMC6030391
Gene lists read by software from the paper's tables and supplementary files (Rummagene). Names were converted to human gene symbols, whatever the organism studied; row order is not kept.

Column: main.nxml--Gene_Symbol
Caption: mtBRCA1 and control at FC, based upon the normalized enrichment score, is shown in **Table 2**  Significantly Upregulated Genes from the Leading Edge Subset of the Top 20 Gene Sets from the GSEA Comparing mtBRCA1 and Control after Recovery from Follicular Fluid Exposure (FC)FAM46AUSP18PLAURSP110IFIH1DDX58ITGB8DDX60PAFAH1B3EIF2AK2PARP12TSPAN1TAP1LAMP3ARTNPARP14ATP6V1FYWHABPARP10CMPK2IRF3ZBP1IFIT5RIPK3DHX58NAGKRTEL1HRAS
Genes (28): CXCL10 DDX60L EPSTI1 HELZ2 HERC5 HERC6 HLA-C HS3ST1 IFI35 IFI44 IFI44L IFIT1 IFIT2 IFIT3 IRF7 ISG15 MX1 MX2 OAS1 OAS2 OAS3 OASL PARP9 RSAD2 SAMD9 SAMD9L STAT1 XAF1

Column: main.nxml--Gene_Symbol_1
Genes (28): ARTN ATP6V1F CMPK2 DDX60 DHX58 EIF2AK2 HRAS IFIH1 IFIT5 IRF3 ITGB8 LAMP3 NAGK PAFAH1B3 PARP10 PARP12 PARP14 PLAUR RIGI RIPK3 RTEL1 SP110 TAP1 TENT5A TSPAN1 USP18 YWHAB ZBP1

Column: mmc1.docx-0-Gene_Symbol
Caption: USP18 in OE-Mock and OE-BRCA1 cells were measured by RT-qPCR using primers shown in **Supplementary Table S1**  Supplementary Table S1List of Primers Used for RT-qPCR
Genes (9): B2M CXCL8 GAPDH HERC5 HRAS ISG15 TNF USP18 YWHAZ
